Paper: PMC9717497
Source: Rummagene, which extracts columns of genes from supplementary tables. Genes are given as human symbols even where the study used another organism, and not in the table's order.

Column: 12929_2022_Article_886.pdf-1-CL1_5_Q89L
Genes (7): AKT1 AKT2 AKT3 ARAF BRAF CDK4 CDK6

Column: 12929_2022_Article_886.pdf-1-Unnamed_0
Genes (7): GRB2 HRAS KRAS MAP2K1 MAP2K2 MAPK1 MAPK3

Column: 12929_2022_Article_886.pdf-1-Unnamed_1
Genes (7): PIK3R1 PIK3R2 PLCG1 PLCG2 PRKCA RAF1 SOS1

Column: 12929_2022_Article_886.nxml--CL1-5-Q89L
Caption: autophagosomes under the condition of active-form Rab37-mediated secretion of TIMP1 (Table 1). In addition, **2**  Protein related non-small cell lung cancer identified from autophagosome of CL1-5-Q89LPIK3R1PIK3R2PLCG1PLCG2PRKCARAF1SOS1STK4
Genes (9): AKT1 AKT2 AKT3 ARAF BRAF CDK4 CDK6 EGFR ERBB2

Column: 12929_2022_Article_886.nxml--Unnamed_1
Genes (9): GRB2 HRAS KRAS MAP2K1 MAP2K2 MAPK1 MAPK3 NRAS PDPK1

Column: 12929_2022_Article_886.nxml--Unnamed_2
Genes (8): PIK3R1 PIK3R2 PLCG1 PLCG2 PRKCA RAF1 SOS1 STK4
